Source: Rummagene, which extracts columns of genes from supplementary tables. Genes are given as human symbols even where the study used another organism, and not in the table's order.

Genes (308): DCLK1, CS, NGB, GCNT1, TGFBR3L, EGLN2, LGI1, RAB2B, RAD51AP1, NRXN2, USP12, EPS8L1, LBHD1, PSMD13, QPCTL, MAGEH1, INO80C, ELAVL1, UBE2G1, ZGLP1, KIF21A, NOMO1, CYP27B1, TBKBP1, UBFD1, TSHZ3, NUTM2B, LRRC10B, EML1, FAM174B, NCAN, BTBD6, CACNG3, ZNF526, HSPA14, TESC, NUAK1, PGBD4, RTL1, SLC9A7, CDADC1, FAM219B, RASL10A, ZNF821, DOK4, EIF5AL1, CYP24A1, THY1, XBP1, MATK, CDIP1, ZNF711, RHBDL3, CBX8, RIC8B, DOLK, INA, STEEP1, MOB2, TAF4B, PHLDA2, BECN1, MFSD11, B9D2, METTL22, TMTC1, SEC14L4, CERK, PKIG, PPP1R37, GGT7, DBP, ST8SIA2, TMEM143, MN1, STXBP1, DKK1, DPP3, CSTF3, ASB7, DNAAF2, ZBTB45, PFKM, TERF2, ADNP2, WNT5B, SLC37A1, RNF215, PRKCB, GSK3A, PLPPR3, DBNDD1, CLCN4, FLYWCH1, PKNOX1, CALHM1, PTGR3, TIRAP, BAG5, FBXL19, GLCE, HTR2C, PKD1, PANK2, SLC25A45, FBXO31, NHS, ALPK3, CELF4, RUNDC3A, DENND1A, PKMYT1, CAMTA2, CRHR1, SEZ6L, GALK2, ITFG1, CABIN1, PACSIN2, SIK2, MAP3K14, SIRT3, REX1BD, UCHL3, NUDT21, SLIT1, MYH10, CCNA1, AMN1, ULK1, MSL1, ZSWIM9, TIMP2, SMARCA1, LOC102724594, LINGO2, TAFA5, BCL2L10, C17orf107, DEAF1, DYM, C14orf132, DUSP3, ZNF839, PPIP5K1, TTC8, BSCL2, NEFH, BAIAP2L2, ZMYM3, APP, GABPB1, ATP7B, MAGEL2, TDRD12, ANXA11, GRIA3, PRMT1, IGF1, MGRN1, CRY2, UPB1, DIP2C, ACOT4, LIN7A, LDAF1, CLP1, ACACA, ACVR1B, RNF121, EBP, FBXO21, ZNF845, SCARF2, CIC, WDR5, CD99L2, CLTC, TP53BP1, CILP, TVP23A, CABP1, XPOT, GRIN2A, MAGED2, PNPO, MIEF2, CUX2, HOMER2, SYN1, NPTN, FLCN, ALOX12B, CDH22, CYP46A1, KCNMA1, FASN, KCNH6, ERC1, CERS3, ITGA3, SGSH, INTS5, GARIN5A, PTPRO, CBX7, VSTM2B, STT3A, MISP, LARGE1, NDRG4, PWWP2B, FAM168A, ELFN2, DET1, SLC38A6, GSPT2, CLCN7, SMG8, ZNF91, TENM4, RTTN, SLC43A2, CFAP20, RIMS4, CHRDL2, C16orf95, GLB1L2, GPR83, CDH2, RNF112, RBFA, AREL1, KCNA5, DDX25, NAPG, NOP9, LPCAT4, TIMM29, OR2C1, LTK, PRPSAP1, ATRN, CCDC32, CRIP2, TTC19, BMAL2, NRBF2, FHOD3, ENO2, GID4, DHPS, TMEM59L, ESYT1, KPTN, BICDL2, GABRQ, GNG13, PPME1, ZNF385C, IGFBP6, CDH24, PARD6A, SNAP29, DNMT3B, SOHLH2, PRDM10, LZTS3, TBC1D22A, HERC1, SGSM1, CDKL5, ANKS1B, AS3MT, SYT12, WFDC2, NKX1-2, KRT86, MED16, BRSK1, HSD11B1L, TLK2, PSMC4, OTUD5, ZMYND19, AP4S1, TSPYL2, GRIN1, SEMA4G, TTLL1, RIC8A, ZNF134, IRGQ, SHANK3, CACNA1A, TNPO2, EGR2, SAMM50, KCNH4, LRRC28, CEP126, ZFP1, CD276, ACAD8, CBARP, MAP1S, KPNB1, CAPRIN2
Column: elife-70779-fig8-data2.xlsx-Raw_enrichment_results-Unnamed_483
Caption: of the adjusted p-value of each term. See also Figure 8—source data 1 and **Figure 8—source data 2**  Enrichment results of the genes in the consensus module (colored ‘turquoise’)

Genes (307): SYT7, RPA1, GALNT8, OR1F1, PTGES3L, CENPV, ZFP3, MAST1, CCDC47, KREMEN2, PNMA3, ANKRD42, TEDC1, SYT5, GINS3, MPP3, SRP54, ALG12, RAB6A, U2AF1, CACNA1B, GAS7, TOX4, RASD2, SLC26A11, PSMD11, ZNF285, PSMD13, IQSEC2, NSF, PITPNB, ZFR2, OR7D2, SLC47A1, R3HDM4, AP1B1, MPPE1, CDKL1, DTWD1, DUSP8, AARS1, FDXACB1, POLR3A, FBXO31, TAMALIN, DOC2B, FOXK2, TMEM191C, KCNN1, PDZD4, ADNP2, CDHR1, CKMT1B, SLC7A8, RASL11A, KPNA3, SLC16A7, HECTD4, DRG2, NTRK3, TADA2A, PDXDC1, DOK5, IFT38, GNB5, YPEL2, CYGB, NEURL1, TMEM143, FBXW9, ZSWIM4, BSCL2, KREMEN1, PDXP, DMWD, ZKSCAN2, SYNGR4, CBX4, PSMC1, ZNF213, GRK3, SMARCA4, FBXL14, ALOXE3, RPUSD2, KCNB1, SP6, PRDM4, VSTM2B, ABRAXAS2, STX1B, CYP2A7, NKPD1, GALR1, ALG11, RMI2, CANT1, B3GAT1, UPB1, HAPLN4, EEF2K, CCNA1, KCNK15, GLYR1, MEIOC, DEGS2, GLB1L2, FBXO21, ZNF630, RPAP1, PKP3, FRMPD4, TIMP2, PDE2A, MMP24, TANC2, TVP23A, SPRYD4, CPT1C, CACNG3, IL13RA2, KCND1, RNF208, PDCD11, GJD2, POLR3B, MAP1A, CRTC1, KIAA1549L, RAB26, MESP1, RAI2, RBP5, TMEM186, EFNA2, CIC, MAPK8IP1, INPP5A, SLC7A4, BLTP3B, RPP25, CHM, PNMA1, ZCCHC3, ZNRF1, MYPOP, NAPA, ATP1A3, XIAP, ANKRD27, PTPA, SNAPC2, TBC1D30, TM2D3, SPPL2C, SLC35G1, KLHL42, TAFA5, SFTPA2, GRK2, NMT2, MYG1, RASGRP2, VRK1, PARVB, OGFOD1, WDR4, KATNB1, MYO5B, TMED8, FDX2, TBC1D25, ASPHD2, ZNF154, SGSM1, KCTD1, RIT2, CDK16, ASB7, KIF23, MAPK8IP3, TBCEL, CSNK1G1, LRRTM3, SRPRA, CTSA, MYADM, RNF24, SLC25A14, GPATCH1, ZDHHC5, PPFIA2, CRIP2, CHP2, TBKBP1, GOT2, PLPPR3, TTLL12, ASB8, ASPDH, PTRH2, NT5DC3, FRAT1, SIRT3, ADAT1, PUS1, WNT5B, PPP1R13B, UBQLN2, SH2D3C, PLEKHA5, TBC1D22A, DNAJA1, GGT7, CDC50B, SCYL1, TTLL1, COL5A1, AZU1, LRRC28, MYBBP1A, SLC35E4, YWHAB, THOC5, ADISSP, CA11, ABCD2, RAI1, KRT81, HSP90AA1, EPN1, BTBD1, TVP23B, C19orf12, UNC119B, ARK2N, APLP2, BIRC2, SYNGR1, FAM174B, PHKB, KLHL26, DMXL2, TTC9C, GFOD2, UPF3B, NAP1L2, BICD1, TIAM1, MOCOS, ACYP1, NMRK2, EPS8L2, PAFAH1B3, PLCXD1, STXBP6, ATP6V0A1, LHX2, TMEM184B, EML1, CACNA1H, ZWINT, LARP4B, CARS1, ZNF546, CAPRIN2, PRUNE2, HYLS1, KCNH4, LSM12, INSYN1, LPCAT4, DENND5B, LYSMD4, NOS1, RAPGEFL1, PDZD7, XRRA1, SLC25A15, NDN, LBHD1, OSBP2, KLHL22, PDHA1, CNNM2, PIANP, UBE2Z, ZDHHC24, TRAF3, CD276, MLLT1, HACD3, NRBF2, CBLN2, ANKRD52, MGRN1, NYNRIN, GSK3A, NUTM2E, PDK2, LMO7, C2CD4C, NRIP1, ASXL3, P4HA3, JPH3, SESN3
Column: elife-70779-fig8-data2.xlsx-Raw_enrichment_results-Unnamed_484
Caption: of the adjusted p-value of each term. See also Figure 8—source data 1 and **Figure 8—source data 2**  Enrichment results of the genes in the consensus module (colored ‘turquoise’)

Genes (312): CKMT1A, AP1G2, PKP3, RUNDC1, PKMYT1, CASKIN1, SPPL3, VPS39, DAGLA, PRR19, AP5S1, DDX25, DENND5B, ARHGAP36, TMEM145, GH1, SCAMP5, PCSK1N, CHIC1, FBXL14, KCNJ14, ANKRD13D, CYP46A1, SAMD15, FOXRED1, RPH3AL, ENDOV, AZU1, CCNE1, TM9SF3, NOVA2, MRPL10, CRTC1, WDR37, CDH2, MAP4K2, ATL1, KNDC1, STN1, GATD1, DHX40, KLHDC4, TUBGCP5, PTGIS, TEDC1, SGSM2, DLEU7, TM2D3, PPME1, TNPO2, MMP21, LRRC49, TTC7B, DLG2, CCDC184, MTRF1, ST6GALNAC6, CYP1A1, BLOC1S3, RNF113A, CDK5R1, ANXA11, PRKCB, KISS1R, C19orf12, NRSN2, DGKZ, PRKACA, ACTR6, PPP6R1, PKNOX1, CTXN1, ZNF668, NAP1L3, MYO5A, RIC8B, PSPN, SYT4, SH3KBP1, ZKSCAN2, ZNF410, CMAS, ZNF574, POLR3E, REM2, TMEM223, CBX8, GOT2, VPS13A, ZFP91, LYSMD4, ZNF335, GPATCH1, EVL, CDH8, RRP1B, RPH3A, LRTM2, PNMA8C, TOMM40, CLSTN3, YEATS4, SPAG4, TPSB2, SLC25A42, NOL4, SCAI, B4GALT6, SLC66A2, CBLN4, VAT1L, USB1, LTBP2, TUBB8, MPP2, KRTAP5-1, ICAM5, LRRC4B, SAMD14, APC2, AP2A1, CYSRT1, KPNB1, SLC16A8, KSR2, ADAM11, WDR24, FBXO3, STIM1, CALCOCO1, CKAP2, SACK1G, ZNF780A, ATOH7, KRT8, PITPNM3, NF2, SFXN3, KAT7, HES7, MTUS2, PGM2L1, WDR13, UBE2L3, TRAF3, INA, FGD1, RAD51, PDGFD, R3HDM4, SMIM17, SLX4, SNURF, ARHGAP44, IQSEC3, ADAMTS8, MAST3, GALNT9, ASMTL, GNG3, JPH3, AKAP10, MOV10L1, DCAF12L2, NOVA1, MESP2, MAP2K1, NEFH, FHOD3, HUNK, FAM171A1, COCH, ZFP1, WDR88, SLC27A2, ATP1A3, GPR179, GSS, SYNGR4, DGKH, VAC14, LYSMD2, NETO1, DNM1L, CNTN5, RAB40B, TPBGL, TAFA2, EIF5AL1, PI4KA, LIN7B, GRK3, CDIN1, LRRC56, TBC1D16, EIF4ENIF1, PRKCG, ADRA1D, SPIN3, PMM2, RTL6, FAM161B, MBD1, SYS1, MCAT, MFSD11, CLEC16A, ZNF263, MPPED1, NUP88, SLC2A13, COASY, LRRN4CL, FRAT2, NTS, SEZ6L, SNN, AMN1, DET1, INSM2, WARS1, CDKL5, MYCBP2, WDR44, CALHM1, LRIT2, TM6SF1, L1CAM, N4BP1, KCNA1, TOM1L2, KCNJ4, SHC2, PANK2, WSCD2, ALOX15, TDRD9, RNMT, RAB3D, EIF5, LRRTM3, FAHD1, ZW10, ZNF287, PTMS, TMEM191C, SC5D, PPIP5K1, PHOSPHO1, RRN3, OSBP2, NSF, NR4A1, AQP7, ZNF597, METTL22, SLC25A15, MTHFD1, ARL2BP, YWHAB, CANT1, HROB, XBP1, WIPF2, UBE2D1, INSYN1, CACNA1I, PANX2, PSMD13, IRF2BPL, ZSWIM9, OLFM1, TP53AIP1, ARHGEF9, SPRYD4, EEF2, TAFA5, PNMA6A, FARSA, ZXDB, PTHLH, CTSF, CYB561, HS3ST4, SFTPD, ZNF814, MN1, HSP90B1, RBFOX2, GLYR1, PIF1, GJD2, GLS2, PNPO, TVP23B, ARHGDIG, SNX32, PDE4A, CIC, B3GAT1, USP11, TM6SF2, GLRA2, ARHGEF17, GRIPAP1, ARK2C, APPBP2, ASB6, USP25, C2CD4C, THAP11, RASL10A
Column: elife-70779-fig8-data2.xlsx-Raw_enrichment_results-Unnamed_485
Caption: of the adjusted p-value of each term. See also Figure 8—source data 1 and **Figure 8—source data 2**  Enrichment results of the genes in the consensus module (colored ‘turquoise’)

Genes (307): TUBB4B, MAP7D2, ZNF41, SGSH, FOXRED2, XIAP, AQP3, PPP1CA, TFE3, DTX1, HAP1, TUBGCP2, PNMA8B, FAM161B, CCDC86, RRM1, ZSCAN18, CLDN6, CERS3, TMUB2, SLC35A2, RPAIN, SHC2, P4HA3, KISS1R, THOC5, CHRM4, CALB2, SEL1L, PRNP, CACNG3, SETBP1, MPPED1, RAB3A, TOMM34, INO80C, TRIB3, DEGS2, PEG3, ZNF519, PTGR3, USP7, KATNAL1, ELAC2, SLK, KBTBD6, OPCML, MNT, PAFAH1B3, KCNMB4, PFKP, RMI2, EDC4, PGAP6, ARPP19, SFTPA2, MADCAM1, AMN1, MARK4, KREMEN1, ASIC2, LMNTD2, NEURL1, SSTR1, KDM8, FAM133A, ANXA11, RFC5, LOC122526780, ASPG, JPH4, STOML1, ELAVL1, HOMER3, NIPSNAP1, BICD1, SART3, MMP24, BORCS8, CABP7, ZXDB, STRN3, BSCL2, PPM1H, STK26, ASB7, CAPRIN1, ST8SIA5, CDHR1, CDKN2D, TBCD, RPRML, HSPA5, UBL4A, SLX4, ZNF774, LMAN1L, YARS2, TMEM145, C11orf68, METTL2A, SP6, PLPPR2, FEN1, LSM12, XYLT2, KLHL35, B4GALT5, YPEL1, NXPH3, MLST8, CCDC144A, CX3CL1, MIS18A, TMEM143, SKA1, IGFL4, MAPK1, B4GALT6, ZMYND11, PDE1B, ARHGDIG, FAM168A, PRICKLE1, ENOX1, DENND6B, ST8SIA1, MAGED2, APLP2, ATF5, PRSS8, COQ6, PLK5, SYT3, SOHLH1, SYTL2, KCNA5, TRAP1, WDR25, PKP3, PISD, GRIN2D, PIP5KL1, CIPC, RASL10A, LRRC56, WFDC2, NDN, VPS18, CREB3L3, CBARP, MINDY3, NFE2L1, RNF24, LRP3, DGKH, SOCS7, MTFMT, ZBTB25, KRT81, MEGF8, USP22, ZDHHC15, OBI1, CACNA1C, MEIOB, TBKBP1, CDIN1, PDCD11, BMERB1, CBLN1, ASPHD2, STS, KCNJ4, ALG12, CBX4, ACE, TIGD7, TMTC1, SEZ6L, RBFOX3, ESRRB, SLC12A5, TRPC6, ATP2B3, ABR, FBXL16, SLIT1, SUGT1, CALR, LYLDT1, RTBDN, POLE, ST13, TMEM186, DMXL2, CDR2, DLGAP4, CDCA5, MAGEL2, MINK1, CLTC, YJEFN3, ABHD12B, RAE1, PTGES3, CHRDL2, ITGA3, PANX2, TIRAP, THAP10, TLE4, EVL, SAMM50, GID4, CTU2, SORL1, PIM2, MGAT5B, SLC1A6, KRT18, ZNF106, PDXK, SLC25A41, ADAM12, ERC1, CHODL, SNAP29, MPP2, SLC25A16, NT5DC3, RRP12, AMER1, RANGRF, NPTXR, MAP3K10, GABRB3, TOR1A, EIF4ENIF1, ATOH7, PDE4A, TFAM, CAMKK2, CCDC87, TXNDC11, SMARCA1, CTSD, MESP1, RBFA, AMN, CLPTM1, IL11, SLC2A14, CDON, CDYL2, CACNG8, GSG1L, RPS6KA5, MSANTD4, TSHZ3, WDR76, GLS2, RIT2, RNF112, KAZALD1, IQSEC3, PPFIA3, P3H3, CCSER2, PANK2, METTL22, TMOD2, FBXO22, R3HDM4, ZCCHC12, CKMT1B, TTC9C, RNASEH2B, CADM1, MEIS2, TRMT61A, RBBP7, GLT8D2, CYTH2, SACK1G, BEAN1, ZNF592, PDHA1, CHRM1, U2AF1, RETREG3, PRDM4, RBM23, DEDD2, KITLG, NPTX1, CACNG4, ARHGEF9, NUP50, GRIK5, CEND1, ZBTB7A, MMP15, EFTUD2, LCTL, GAREM1, UBE2I
Column: elife-70779-fig8-data2.xlsx-Raw_enrichment_results-Unnamed_486
Caption: of the adjusted p-value of each term. See also Figure 8—source data 1 and **Figure 8—source data 2**  Enrichment results of the genes in the consensus module (colored ‘turquoise’)

Genes (305): CCDC157, DNM1L, CPLX3, SUGP2, RPTOR, TTC9B, ME3, PRPF19, SYNGR4, PHYHIPL, CACNA1G, KPNB1, CARMIL3, SMARCA1, MAPK8IP2, SLC26A11, CALHM1, YIPF2, RAB22A, CMTM1, GSTO2, PPP1R37, ADRA1D, ANKRD27, KCNG2, CDH22, PITRM1, AKAP11, SFTPD, PAFAH1B1, NOL6, IRF2BPL, LRRC57, RASSF7, KCNC3, ZNF559-ZNF177, HS3ST2, ZNF544, DPY19L2, USP20, TXNRD1, SLC47A1, SYNGR3, ELL, SPRED1, ZKSCAN2, ADNP2, CENPN, VPS26B, NF2, PKP2, CBX8, RUSF1, SPRYD3, MAGEE2, CIC, RAB40C, PITPNM1, UTP14A, HEATR3, PMM2, ANKRD24, GABRA5, L3MBTL2, PPP1R3F, PGRMC1, CARM1, PGS1, ERC1, TM2D3, CDHR1, SLC25A22, PDXK, KRAS, TUBG1, INSYN2A, PIM2, PDHX, ACLY, CA4, ZNF213, TBC1D22A, PUS7L, UBE2S, EARS2, SNCG, CMTM4, TMEM223, SLC2A3, AKAP8, SLC17A7, FKBP4, PHLDA2, NEDD4L, PNPO, OTUD5, ATXN7L3, SYN3, SH3KBP1, SLC23A2, PHLPP2, G6PD, PARVB, GPR68, GDPGP1, ATP2B1, SENP8, SPTBN2, UBASH3B, FRAT1, DDX21, MRPL10, TBC1D16, BCAS4, ALPK3, CALM3, SNN, CALY, CABP7, VSTM2L, POLD3, MOV10L1, HCCS, MPND, WSB2, EPOP, PRR19, UBE2Z, SERP2, CORO1C, CCKBR, LRRC56, RSPH14, TMEM266, BICD1, KCNS1, ERCC2, GNG3, ZC3H7A, ARK2N, HS6ST2, EXOSC1, ZNF653, CNMD, ADAMTS8, CIAPIN1, PGP, NHS, KRT8, AP4S1, PRIM1, SYN1, RTN3, ASGR1, SETBP1, UBE2L5, CDH24, TMEM186, NOMO3, INCENP, RPUSD4, NEFH, MED9, HDHD2, MEIS2, MBOAT7, SLC25A16, KCNH6, GSG1L, ZNF304, CSNK2A2, PNMA8C, BTRC, GLT8D2, FAABTP, LBHD2, PDCD7, KIRREL3, PGAM5, CRK, SYNDIG1L, ZNF574, RASL10A, TMEM63C, SYNJ1, WSCD2, FBXL14, MAGEH1, NCAM2, JOSD1, DGAT2, ASB12, CBX6, SLC25A25, CILP2, BAG5, PPP1R1A, ESCO1, SPOP, PTGES3, CHP1, LRFN5, GNG13, ADCY9, NDEL1, GALC, KISS1R, B9D1, KCNT1, SHANK1, BEGAIN, DIP2C, PGAP6, RPS6KA3, TSGA10IP, ACBD4, EFNA2, DEPDC5, KIAA0753, PCDH19, HS3ST3B1, DRG2, ENO2, CYP1A1, GABRB3, GAREM1, NDN, TMEM132E, TRIM69, SLITRK1, INTS5, CAPRIN2, LMNTD2, NSMF, AMER1, OR2C1, PTER, CDT1, VPS51, TMEM191C, COQ6, TRIM9, XRRA1, MAPK6, SHANK3, MOCOS, RNF24, GPI, ZNF335, KLF16, FARSA, LYSMD2, MAPK1, SULT4A1, TM6SF2, PNCK, BIRC2, AKAP5, RAB6A, CKMT1A, RTL5, QTGAL, G6PC3, UQCC1, UNC45A, ASXL3, ZPR1, TMEM179, KBTBD3, PHLDB3, HCN2, MN1, SULT2B1, CCSER2, NACC1, GATD3, BAIAP3, CYB561, NOS2, PDK2, CACNG1, STN1, ALDH1A2, MEGF8, CYTH2, DEGS2, FRMD3, INTS6, AMBRA1, MAPKAP1, KBTBD7, IFFO1, WARS1, AAGAB, ASPHD2, CACNG2, SLC25A23, SBK1, KANSL2, C17orf107, RNF34, DDX28, SPRING1, CSNK2A1, HAPSTR1
Column: elife-70779-fig8-data2.xlsx-Raw_enrichment_results-Unnamed_487
Caption: of the adjusted p-value of each term. See also Figure 8—source data 1 and **Figure 8—source data 2**  Enrichment results of the genes in the consensus module (colored ‘turquoise’)

Genes (308): ATP7B, TOX3, ACR, CAMSAP1, AKR1E2, TTC9C, GINS3, SUDS3, ZNF134, KRT18, CPNE6, NEFH, SP6, ITFG2, CARS1, MTRF1, APPBP2, DNM1L, RAP1GAP2, GPR107, ARHGDIG, ZC4H2, ALKBH5, INTS5, SRPRA, PRIM1, ESRP2, PRNP, PBX4, NRIP2, KRABD5, ZNF821, ADAMTS5, SUMO3, ZNHIT2, CCDC88C, PRSS3, SPRED1, ARMC6, TTI1, CBFA2T3, LTBP2, LBHD1, CDH13, CITED1, LARGE1, WIZ, CABP7, TUBG2, OTUD5, FJX1, FXYD7, CCDC47, TP53RK, BAIAP2, PNPLA7, SMARCA4, TRHDE, ERICH6B, HEXIM1, TAOK3, CSNK1G2, EIF3C, ZNF14, RHBDL1, PTGES2, CALR, PNPLA5, NEURL1, FHOD3, MAPK6, TOP6BL, DNAL4, UBQLN1, LMTK3, CACNA1H, SLC5A3, GSTO2, KIF21A, AP2A2, SPAG4, CLSTN3, CTSA, APBA2, WDR76, DRG2, ZNF774, LRTM2, NOL4, SEPTIN6, DEAF1, C2CD4C, SPHK2, AASDHPPT, CCDC157, HAPSTR1, CCDC6, RNPS1, AR, NAB2, ZNF628, MAGEE1, FTSJ1, RNF215, FRAT2, GNAZ, HDAC5, POLR1G, NGB, KLK5, BLOC1S3, NECAB2, SLC12A5, PRC1, AKAP6, EIF1AX, SBK1, SCAF1, SEMA6B, GABRA5, SCML2, ZNF181, DEDD2, NUDT4, PDGFD, CIPC, ENOX1, TMEM145, PHOSPHO1, ZNF778, TFE3, PARP6, THYN1, UBE3B, MMS19, C1QL3, UBFD1, PBX3, DLK1, SHD, SGSH, LENG9, ADNP, CORO7, ATG13, SNRPN, NTRK3, TMEM132A, PTPRE, TAFA5, CHRDL2, CBARP, TM7SF3, VAPB, KIFBP, ZNF385C, ANKLE2, PDZD4, FOXJ2, CILP, CBX7, TPBGL, PEAK1, ACY3, DLG4, XBP1, ZNF441, LARP4B, ZSWIM4, C15orf61, ZNF597, UTP14A, TMEM117, PIN1, TRIM3, GARIN5A, ACE, PGAP6, NUDT10, ESYT1, ENDOV, YWHAH, DACT3, ZFTA, ATF7IP2, TIMP2, YPEL1, NAALAD2, ZNF263, GPATCH1, DDX21, SAMD14, CNFN, CEP170B, PCDH8, LIN52, SLC7A8, RSL1D1, PIANP, ADRA1D, WNT11, SPIN2B, UNKL, PPM1F, HAUS2, SHISAL1, CACNB3, CA10, SLC25A14, IKBKG, CSTF2, SORD, ZNF575, ADCYAP1, APC2, LMNTD2, SLC43A2, RNFT2, NRSN2, CCNP, ARK2N, GPC3, ASXL3, CDS2, TMEM59L, YARS2, GNG2, RASSF7, MYH10, ARK2C, SRXN1, DENND5B, CTIF, PPME1, POLR2C, B3GLCT, HSPA8, SPRN, TDRD12, PITPNB, SLC47A1, IGFBP6, SHANK3, PIP4K2B, GSPT1, RORA, PAFAH1B3, BCL2L10, RASGRP1, PIGQ, POLRMT, KLLN, USP31, AKAP10, PRR15L, TUBB4A, MBTPS2, PMM2, CBX4, RHOF, ANKRD29, LOC122526780, FXYD6, WDR74, KCNJ1, ULK3, KCTD17, HS3ST4, MSL3, ZC3H7B, TBKBP1, CES4A, PPP1R13B, OPCML, LIG3, CAMTA2, CA7, TIMM29, SLITRK5, SPTB, FGF8, EIF5, TXNRD1, FANCM, SART3, EIF1AD, REXO1, DENND6B, PSMD12, ANXA11, THOC5, NOPCHAP1, FBXL14, KICS2, VMA12, ZNF286A, SPATA7, SNCG, TMX3, NTHL1, FAM117A, SORCS3, ITPKA, CCSER2, DBP, BEGAIN, AIRE, FAM171A2
Column: elife-70779-fig8-data2.xlsx-Raw_enrichment_results-Unnamed_488
Caption: of the adjusted p-value of each term. See also Figure 8—source data 1 and **Figure 8—source data 2**  Enrichment results of the genes in the consensus module (colored ‘turquoise’)

Genes (301): TNFSF9, DNM1, STRN4, ARFIP2, CELF6, SKOR1, CKAP5, PRNP, AFG2B, SYNGR1, RPA1, SORCS3, RNF112, USP7, MARK4, PPP1R3F, UBE2Z, ZNF335, P4HA3, GVQW3, SUCLA2, RALGPS1, SLC25A14, RAB40C, CLCN7, CHRM1, CAMKK1, XRCC1, EFNA2, IFT38, SLC26A11, STIM1, TINCR, CYP2E1, GRIPAP1, NLE1, NCS1, FXYD7, PHLDB3, PALM3, TMEM223, CIT, KPNA2, ZNF597, VPS26B, BCL2L10, SPTBN4, CFAP410, MED21, HROB, NPTXR, VWA8, HPRT1, SLC38A8, OLFM4, ITGA3, NRIP2, MDGA2, NOL4, CSDC2, PGAP6, FRY, ZNF154, MEGF8, KLLN, SDR9C7, DOK4, GSG1L, NXPH4, FOSB, PORCN, FGF22, CCDC47, GRK2, HS6ST3, SGSH, KIFBP, GABRG3, FOXRED1, PRMT1, PLXDC1, MRTFB, SRRM4, MED31, KCNH4, SEC14L4, MUC6, BCL7A, AHNAK2, PKD1, RRP12, PPP1R12C, SLC16A2, SPOP, SYNDIG1L, SHISA9, BSCL2, CDIP1, TEKT5, BAIAP3, PKP2, TRIP11, HACD3, RNF215, ADARB1, STN1, RASD2, FAM90A1, HDHD2, RBFOX3, PLPPR2, PHF20, MYG1, CRTC1, RHNO1, BCAS3, CELF4, GAL3ST3, VWCE, MAPK8IP2, NALF2, GPX2, LRTM2, SLC2A3, UBE2R2, SRP54, ST8SIA5, EBF3, FSD1, DOK6, SCN4B, PNPLA3, WDR24, AHSA1, ACOT9, EPN1, CCR10, BCR, ZNF14, TMUB2, SPINDOC, SLC9A5, CORO1C, UNC45A, DMKN, FSIP1, ARHGAP36, CHORDC1, MEIOC, GDPD5, PRR19, NPM3, ZNF267, SNCG, PNPO, MOV10L1, HK1, TMPRSS6, GNB5, ALKBH5, LRP3, PLCXD1, SHFL, SLC2A13, DEAF1, RSPO4, ZNF365, FBXL16, WDR37, SERP2, SORD, ATXN7L3B, DNAJA3, CACNA1C, SNURF, EPS8L2, DCAF11, CA11, IDH3A, DBP, SHC2, TRIB3, ALG11, DKC1, DCTN5, LBHD1, SLC25A42, KCNG1, ABCA3, BAG5, CDH22, RMI1, C12orf75, RWDD2B, GAL, ZNF69, MAPK1, PJA1, CAPN1, USP22, GUCY1A2, SPHK2, HSP90AA1, FKBP11, SORCS1, SLC23A2, GNAS, RAD23A, GH1, LARGE1, TMEM250, NELL2, CABP7, CS, MRPL42, STAMBPL1, NPTX1, AKAP10, NPIPB12, REXO1, ZNF93, EIF2AK4, GSK3A, SMARCA4, PVALEF, CALML3, CPNE7, LRRC4C, HACD1, CDKL5, RPAP1, CDHR1, RTL6, PTMS, ASPDH, NIPSNAP1, EIF3C, PPP1R3E, GNAO1, ZFP3, ZDHHC22, TTC39C, PPP1R9B, CHAF1B, AMN1, RNF113A, CSNK1G2, FAAH2, NPIPA7, TOM1L1, TMEM62, DLK1, CNKSR2, FAAP24, KLK10, GOT2, MAPRE2, YBX2, GPR137C, RPP25, GLA, CLMP, EID3, FBXO21, ACAD8, SLC32A1, CENPV, ZMYND19, TRMT6, SPRYD3, TPM1, ACYP1, PSPC1, ATP2A2, DNASE1L1, XPOT, TVP23A, EPS15L1, RASSF7, PSMD7, PSMC1, GRIA4, LPIN2, VPS33B, SLC7A6, NUDT11, BTBD2, RRAD, APOOL, MESP1, XRRA1, RCVRN, GNAZ, B4GALT5, HEXIM2, KREMEN1, ENTREP2, DYM, ANKRD2, TMEM179, PRPS2
Column: elife-70779-fig8-data2.xlsx-Raw_enrichment_results-Unnamed_489
Caption: of the adjusted p-value of each term. See also Figure 8—source data 1 and **Figure 8—source data 2**  Enrichment results of the genes in the consensus module (colored ‘turquoise’)

Genes (299): RTL5, ESRRB, RRM1, ATXN7L3, CALCOCO1, CBX8, MGRN1, NSMCE3, LTBP2, STXBP1, GLG1, IFIT1, DEAF1, VSTM5, SYT5, NUP88, MIEF2, LHB, MEIS3, GAS7, BCR, TP53RK, DLG3, TOM1, KL, CHP2, PRKACA, AKAIN1, SLC39A6, SYNGR3, ARMCX1, MESP2, GLCE, MEGF8, CACNB1, CALM1, PHLDB3, LRRC10B, ZNF839, IGLON5, CES4A, SEC16A, CACNA1H, ATP6AP1, CA12, EGR2, SIRPA, AP1S2, BOLA2, FBXL16, BUB1B, CACNG2, SCAMP5, PGM2L1, VPS33B, TSPAN9, WDR24, LRRN4CL, PCBP3, PRDM10, MGAT3, MADCAM1, LRFN3, ZNF667, HAPSTR1, NLRC3, SAFB, MSANTD4, NEURL4, BICD1, HSDL1, GOLGA2, CAMSAP3, ELMOD1, RHNO1, FUT1, MAP2K1, DUOX2, TIMM10B, CBX6, CDIP1, IPO4, DNAJA4, FAHD1, CTIF, GNS, SF3B2, LGMN, GABARAPL1, PANK1, GSPT2, CA10, GNPNAT1, CNTNAP1, BCAS4, KCNIP2, ARIH1, FSCN2, SLK, ANKRD13D, CDS2, CSNK2A1, AP1B1, SVOP, SLC35E4, TMUB2, PPP1R16B, METTL2A, DESI1, CCSER2, HSD11B2, B3GNT4, CSTPP1, PLD6, NUAK1, R3HDM2, SLC30A4, MPND, CDH8, CCDC120, SIM2, DACH1, EXOSC1, ALKBH1, GATD1, PANX2, AP3D1, EPS8L2, CYP24A1, GRIK1, ZNF814, ZNF280B, AGTPBP1, NOS2, CPT1C, UPK1A, SPRYD4, CACNG5, RHOXF1, ZNF575, API5, BECN1, IGFBP6, NF2, TESMIN, FOXJ2, SLC26A11, NOS1, FMNL1, ZFTA, ICAM5, SYCE1, RTN4RL1, USB1, PAFAH1B3, INSM2, UBE2Z, ZNF626, TMEM25, FNDC3A, CKAP2, LRRK2, SUMO3, GABRB3, SHANK3, CCNF, ELAVL3, EBP, NPTX1, NPIPA2, BBC3, SYT4, KLHL34, SLC25A42, MAP6, FGF9, IFT38, C17orf100, SAMM50, GRAMD1B, USP22, HMCN2, CLEC16A, SEC14L4, RTL8C, GPI, TM6SF2, WDR74, PALM, ARSG, NOPCHAP1, LTBP4, TIGD3, SLC12A5, XPNPEP1, TOLLIP, ENOX1, GNG3, BMAL2, TMEM63C, SBK1, BICDL1, KLF16, GLB1L3, FKBP4, FAM117A, CACNA1B, PLCB1, NAB2, TCERG1L, ZNF711, MYO5A, ELK3, MORN4, HSP90AA1, NEU3, EDN3, PPEF1, UBAP2, SLC35E1, ANKRD16, MPP1, DRICH1, APC2, JAG2, TIRAP, ASMTL, VPS39, COX11, VPS35, KLLN, SSTR3, DNAAF2, PDK2, ATP6V0A1, BAIAP2, NXPH3, ZNF563, SSTR1, RASL10B, AMIGO2, ZNF223, CABYR, MBTPS1, UBE2G1, STK26, SV2B, LRRC4B, THYN1, ERICH6B, POLRMT, PABIR2, SORCS1, RAB26, CCNDBP1, CIT, HK1, OXGR1, FAM241B, RTN2, MARK2, OPA3, GPR162, GPHN, PRMT7, ANAPC7, DYM, SLC47A1, PFKP, ZNF493, DLGAP4, NACC1, GTSE1, ARF3, PIGQ, CLCN5, RTTN, CAPN5, PIGS, MAZ, KIF21A, JPH4, NEXMIF, EIF2S3, WDR88, STAM, ENTREP2, AMFR, OSBPL8, NPIPA9, ZXDB, JSRP1, SPATA2L, LIPG, MRTFB, ADAM11, CEP170B, GPR176, RAB3D
Column: elife-70779-fig8-data2.xlsx-Raw_enrichment_results-Unnamed_490
Caption: of the adjusted p-value of each term. See also Figure 8—source data 1 and **Figure 8—source data 2**  Enrichment results of the genes in the consensus module (colored ‘turquoise’)

Genes (302): COL2A1, XRCC1, SHF, KLHDC2, SPINDOC, POLD3, GDPGP1, GNG3, CABP7, PVALEF, UBE2I, ARSL, TEDC2, ZNF653, VPS33A, C12orf75, LSM14B, NUMBL, CLEC4G, TSPAN9, RTL6, FBXL16, SIAH3, EPS8L2, KCTD17, ZFP28, TMEM74B, SNCG, GATD1, MMD, CPAP, FHOD3, NXPH3, BRSK2, NUDT14, GLB1L2, ARPP19, CHRM1, BRSK1, CBX7, MZT1, HCN2, CBX4, SV2B, SSTR2, OSBP2, DOK5, PLPPR2, SYNE4, ZMYM3, TBC1D30, KSR2, LCTL, TMC2, VSIG10L, NRIP2, P3H3, TNK1, MAZ, ADNP, ASS1, TP53RK, RMI2, RAB40C, COASY, AHNAK2, CBX5, ARK2C, PVALB, FBXO22, MMP15, VAT1, CTXN2, RIC8A, NMT1, DMWD, PRKCB, NETO1, YJEFN3, NGB, SEL1L, GGNBP2, MIEF1, SMIM10L2B, EIF3C, SCN3B, CSNK1G2, SULF2, DENND6B, NEFH, PKD1, ZSCAN18, DHPS, DGAT2, NXPH4, TLK2, GABRA5, TRAF3, MYO5B, ARCN1, PRRT2, KIF20B, CRABP1, TULP2, XPNPEP1, ZNF106, LINGO3, DIPK1B, BEAN1, PPP1CA, PCDH8, TRMT6, PITRM1, MEIS3, BRCC3, CERK, ACP2, KPTN, HERC1, GSTO2, EPB41L3, FHIP1B, DPH1, TRUB2, SAMD14, VMA12, TOMM40, COL13A1, TMEM255A, PDXP, BORCS8, SREBF2, CACNB2, TACR2, IGHMBP2, HLCS, EIF2S1, PKP2, CNFN, ATF7IP2, HUNK, PRMT8, SERP2, HLF, RCOR2, PPFIA2, TBC1D25, BBS4, PRR19, FBH1, DDN, AP2A1, COL6A1, BAIAP2, DISP2, ALDH1A2, SLC35E4, KBTBD3, GPR83, VPREB3, CEND1, JAG2, ZNF675, MISP, NNAT, PANK1, RAB35, NLRC3, SHANK1, TAB3, EIF2S3B, TUB, LRP3, RPAIN, TMEM266, AMER1, DAPK1, CNTN1, GLS2, LONP1, SMPD3, GNAZ, GNG13, TMPRSS9, SGSM1, TVP23B, SLC35F2, M6PR, ZSCAN29, GLYR1, DHRS2, TMEM38A, YBX2, ARMCX3, DYM, SEC23A, CDK17, ADGRL1, ZNF575, TOP1, ST8SIA2, ATXN7L3, NSMCE3, NAP1L3, SMNDC1, PGK1, UBE3B, SLC2A13, PACS1, SPOP, FLCN, MAGIX, FAM222B, CHRNA7, ZNF66, PAK1, PLK5, IRF2BPL, PLPPR3, RUNDC3A, ZNF521, ARHGDIA, KAT7, MMS19, ATP6V0D1, PI4K2A, NUP93, TPBGL, PTCHD1, NOMO1, SLX4, SH2D3C, ENDOV, ADAD2, BICDL1, CASKIN1, SH3KBP1, STAC2, KLHL42, FDX2, CHGA, GDI1, SLC9A6, RHNO1, SLC9A5, PABPC1L2B, PPP1R1A, HS6ST2, GPN3, KIRREL3, CDKN3, FAM156A, HSDL1, AKAP10, QPCTL, TUBB8, TXNDC11, THOC5, PDCD2L, ESRRB, MGRN1, MARS1, POLR3B, PPP2R2D, SLX9, PARN, PROSER3, CACNG4, TMEM223, MYBBP1A, ARMH3, SYT7, SCO1, KPNA3, RBBP7, SLC25A45, NBR1, ZNRF1, ORC6, HSD17B12, SCAF1, MAP3K14, NRBF2, KIF23, MEIOB, NUDT10, UBAP1, NBEA, ACAD8, SAFB, INPP5J, FANCA, APLP2, KCNJ12, CACNA1A, RAP2A, IFIT1, TGM1, PAK5, RALGAPA1, TTC7B, PLCXD1
Column: elife-70779-fig8-data2.xlsx-Raw_enrichment_results-Unnamed_491
Caption: of the adjusted p-value of each term. See also Figure 8—source data 1 and **Figure 8—source data 2**  Enrichment results of the genes in the consensus module (colored ‘turquoise’)

Genes (301): GDE1, EIF1AX, SCYL1, PHLDB3, WIF1, ADARB1, ALG12, GABRG3, ASMTL, ANKEF1, CNTN1, NR2E3, YJEFN3, G6PD, LRRC36, SLX4, NOP9, RPS6KA6, SYP, CARMIL3, PEAK1, BRMS1L, TMED8, NUDT14, USP5, FXYD7, ADAMTS8, NOS2, ZC3H12B, ZC3H7B, MBD1, RAB26, AKAP8, PSPN, NF2, ZNF681, TVP23A, MOB2, FLRT2, LRRK2, PTPRT, PRMT1, PRDM12, RIC8B, NBR1, MANSC1, BAIAP3, POLRMT, KLHL35, MTFMT, KIAA0513, SYNGR1, IL11, NMT1, DCLK1, SIAE, PTPRM, DPYSL4, HDIP1, ATP9A, ARMCX2, MAST1, SIRT4, LIPG, MNT, GATD1, CFAP20, KLF5, SS18L1, SLC25A22, ZMYND11, GLYR1, LRRTM3, ZNF774, AKR1E2, R3HDM2, SLC27A4, PPP1R9B, MORN4, NAPA, TMEM266, WSB2, TMLHE, AMN, MADD, LONP1, CEND1, CELF2, CNTN5, LIPC, PRRT2, ALKBH6, ST8SIA5, PABPC1L2A, SCG5, DUT, MYZAP, SIN3B, CACNA1H, AVPI1, TMEM229B, RHBDL1, KCNB1, PDE1B, HTR7, ATP8A2, DUSP5, CLPTM1, KCTD4, GATC, LHB, HAS1, ACE, PRR36, SLC6A15, XRRA1, SKIDA1, UBE2I, ST6GALNAC6, CDK20, EIF5, GRIA3, TNFRSF13C, CCDC157, NUDT11, DEPDC5, TPCN2, MMD, ATF5, PTHLH, PCDH20, ARSG, PRMT8, RHNO1, ARID3C, PRIM1, CDIPT, EGLN2, GTSE1, DENR, SHROOM2, ZNF181, ZNF470, APAF1, RSL1D1, CNIH2, GLB1L3, RNF41, CMTM1, ADPRM, GUCY1A2, FAM241B, CHRNA7, C15orf61, TBC1D10C, TTC9C, SLC2A11, XRCC1, DHDH, FAM171A2, NPTX1, TRAP1, UNC79, SPOP, CCNDBP1, DHRS11, IRGQ, PTPRA, ARK2N, REPS2, DIRAS1, OTUB1, CIPC, KLK10, RPS6KA5, NAGPA, KLLN, PPHLN1, IPO5, DUSP3, IRF2BPL, FSCN2, XK, RETREG3, CD82, CHRNA5, PITPNM3, RTN3, DAGLA, B3GAT1, PARP11, PTGR3, ITGA3, PDK3, NLGN2, ZNF544, TAF4B, MED9, THAP11, KIF21A, DRG1, GPC3, PCNT, PLPPR3, MYPOP, SIRT3, ARL2BP, PVALEF, ADAD2, ADGRL1, WNT11, NUDT15, BOLA2, DDX6, DGKE, DDX10, FAM174B, ASB8, SYNGR3, FGF13, SNPH, AIFM2, ACR, GLTPD2, GNG7, SPIRE2, REXO1, SNN, DMWD, BTBD6, FLOT2, TSPYL2, PGP, FBXO33, CRHR1, FAM216A, RHEBL1, MOCS3, KCTD17, USP22, AQP11, GNG13, MAFG, TUBGCP4, GIT2, CACNG3, TNK1, GABARAPL1, DLEU7, MIS18A, COG1, HPS6, KIF5A, VCPKMT, GCAT, TSPAN9, KIRREL2, BCR, TBC1D16, PLCB1, TBC1D24, TTC3, ZNF441, HCN4, WDR13, ZNF430, PDXDC1, ACBD4, LCN15, B9D1, BTBD2, NUAK1, KIF20B, FAM133A, CCKBR, SORCS3, ECSIT, BMP2, CNFN, SLC9A6, ZFP1, ANKRD54, AZU1, MARK2, NONO, STS, CBLN4, FBXL20, KNSTRN, KPNA2, GRK3, CDH3, GCH1, AFG2B, NOMO1, VSTM2L, PDE4A, EIF4ENIF1, ZNF93, THOC5, RIC3
Column: elife-70779-fig8-data2.xlsx-Raw_enrichment_results-Unnamed_492
Caption: of the adjusted p-value of each term. See also Figure 8—source data 1 and **Figure 8—source data 2**  Enrichment results of the genes in the consensus module (colored ‘turquoise’)

Genes (302): SPPL2C, PUS7L, CCDC184, RBM20, AZU1, COPS2, SKA1, LMO1, NETO2, SORCS1, TRPC6, TMEM223, TSPAN18, TMEM185A, FEN1, SGSH, RAI2, PCNT, NEU3, DDX28, RTBDN, REXO5, XYLT2, CLIP3, KLF5, ALDH1A2, SEZ6, CERS3, UPF2, KLF16, CELF1, SUCLA2, PLCB1, NEUROD2, SPATA2, KCNC3, PABIR2, CALR, TUBGCP4, MINK1, PPRC1, SLC25A22, BAIAP3, ARSG, ARSL, GPR68, NOVA2, RRN3, MAP2K5, LZTS3, ATP6V0C, NPTN, PRR4, SCG5, TUBA1B, CCDC91, PRICKLE1, CCNE1, ZFP64, SPIN1, MPP2, EIF5, TAOK3, BAHD1, HEXIM1, ANKRD52, FMNL1, ATP2A2, BORCS5, NIPSNAP1, PITPNM1, GSPT1, SEZ6L, SLC47A1, TP53BP1, ZNF649, ZNF628, HRH3, KIAA0753, ARHGEF25, GLE1, NAP1L2, NYNRIN, CACNA1H, ANKS1B, DIP2C, PIGS, C19orf12, KCTD14, CSTF2, GDPD5, NLK, NTHL1, HSD11B2, SMIM45, AP3D1, TEF, WDHD1, HTR7, SSTR3, APBA2, KIF11, CCND2, RAB12, MAGED2, TEDC1, ADORA2A, ATP9A, NRSN2, PROSER3, SSTR2, PI4K2A, SNX32, AURKA, RNF215, ANO1, EIF4ENIF1, WIZ, KCNN4, ATOH7, KPNA3, LINGO1, RDH11, SLC25A25, ATP1A3, CLEC16A, OPCML, HCCS, KITLG, GSPT2, PPTC7, LRFN5, PSMD13, MEIOC, LANCL3, KCNH6, CSNK2A2, CRIP2, TSPOAP1, FGF13, NALF2, ABTB3, CABIN1, INHBC, NOG, LIN7B, ZNF541, KCNG2, GVQW3, SAMD15, PPP1R1A, FXYD7, YWHAH, ZNF69, SEZ6L2, PRMT8, PHLDB3, ALG1, CMTM4, CNTN1, R3HDM4, IGLON5, THOP1, SAMD14, ZNF235, TUBG1, GALC, PSPN, IKBKG, DIRAS1, DCAF11, EIF3L, CALML3, SENP8, IQSEC3, ARL4D, SRSF6, MYO5B, ZNF682, POLR2A, CABP7, PDCD7, ZFYVE27, KCTD1, MEAK7, ENO2, HDHD2, TGFBR3L, AP2A2, YEATS4, ARHGDIA, CX3CL1, PRR14L, FLRT1, TXNDC11, ZKSCAN2, ZNF575, ZSWIM9, PARP11, NRGN, TSPAN9, CIPC, SLC35G6, CHRNA3, FIBCD1, APBB1, RAB37, DIAPH2, RNF6, RCCD1, CCDC62, CASKIN1, SMIM17, ZDHHC22, NOTUM, RNPS1, BLOC1S3, SOHLH2, ALKBH6, CDKL1, COL13A1, TP53AIP1, CHRM5, SPRY3, TMEM121B, FSCN2, ACTR5, ANKRD54, TANGO6, SLC2A13, MAP2K4, SLC30A4, DYNLT3, UBE2I, STK24, MAZ, UCHL3, RAI1, TRMT61A, CRB3, PANX2, TCF25, KLHL34, GALT, C11orf87, UNKL, DYRK1A, ALKBH8, XIAP, BEX5, CDYL2, GATC, CABP1, LRRC20, CERK, LRRC28, BAIAP2, LBHD2, RIC8B, CCDC157, PAFAH1B1, SEC23A, DEPDC5, B4GAT1, AP2A1, DUSP8, CDIPT, PANK1, ADCY9, TPM1, COMMD3, SLC37A4, CDKN2D, RNASEH2B, ACACA, ZFTA, RABL6, PLCXD1, PCSK1N, STK32C, BABAM1, RCOR2, KCNJ12, PDXDC1, SNAP25, RTL5, PDK2, SIRPA, FAM117A, USP27X, SLC1A6, GART, NAB2, WDR24, PAK5, CILP2, GSE1, OTUB2, ST8SIA5, GLB1L2, MGAT3, FGF22
Column: elife-70779-fig8-data2.xlsx-Raw_enrichment_results-Unnamed_493
Caption: of the adjusted p-value of each term. See also Figure 8—source data 1 and **Figure 8—source data 2**  Enrichment results of the genes in the consensus module (colored ‘turquoise’)

Paper: PMC9005191 (part 52 of 167)
